Paper: PMC5874284
Source: Rummagene, which extracts columns of genes from supplementary tables. Genes are given as human symbols even where the study used another organism, and not in the table's order.

Column: fonc-08-00071.nxml--Gene
Caption: patient characteristics presented in Table 1. Significant associations (P < 0.05) are presented (Table **3**)  Significant associations between patient characteristics and gene expressionIMP3PLEKHA7Vascular endothelial growth factor (VEGF)SAA4SFRP1MAOBVEGFTCEA3KI-67TCN2
Genes (8): IMP3, MAOB, PLEKHA7, SAA4, SFRP1, TCEA3, TCN2, VEGFA
